Paper: PMC9608907
Gene lists read by software from the paper's tables and supplementary files (Rummagene). Names were converted to human gene symbols, whatever the organism studied; row order is not kept.

Column: vaccines-10-01657.nxml--Unnamed_0
Caption: two datasets. Next, we computed the correlations among those five genes for each dataset. **Table 8**  Pairwise correlation coefficients: The upper triangle is for the first dataset, and the lower triangle is for the second datasetATP6V1B2IFI27BTN3A1SERTAD4EPSTI1
Genes (5): ATP6V1B2, BTN3A1, EPSTI1, IFI27, SERTAD4
